Source: Rummagene, which extracts columns of genes from supplementary tables. Genes are given as human symbols even where the study used another organism, and not in the table's order.

Genes (14): CASP1 CCNG1 CD34 COL8A1 DDX3Y FGF5 INHBA LIMCH1 NDN PHLDA3 RPS4Y2 SFRP2 SLPI SUPT16H
Column: v1.xml-Table_1-A_Overexpressed_genes_in_INS_clone_in_order_of_decreasing_statistical_significance_q_0_001_fold_change_larger_than_1_15_TSA_Tissue_specific_antigens

Genes (12): ACTA2 ADH7 BAX CDKN1A CES5A DCXR GLIPR1 LY6S MDM2 MFAP5 POU3F1 SVOP
Column: v1.xml-Table_1-Unnamed_4

Paper: PMC3792572
